Paper: PMC7835365
Gene lists read by software from the paper's tables and supplementary files (Rummagene). Names were converted to human gene symbols, whatever the organism studied; row order is not kept.

Column: 41420_2020_383_MOESM5_ESM.xlsx-161_up_and_down_1_5_FC_BT549_MD-Supplementary_table_5_Common_differentially_expressed_genes_in_MALAT1-KO_models
Caption: Whole transcriptome analysis comparing the parental cell and MALAT1-KO cell populations for BT-**5**  Supplementary table 5
Genes (149): COL6A2, GBA1, EGR1, SLFN5, STAT2, SCFD2, WIPI1, LTB4R, H4C5, ID1, OSMR, TSTD1, TTLL1, IRF1, TTC17, KRTAP2-3, UPK3BL2, GPSM3, AKR1B1, GPNMB, LURAP1L, TCIRG1, NMNAT2, GTPBP2, IRF7, LRP1, GDF15, GRN, ALDOC, H4C4, MT-CO1, PCED1A, EIF1, NEURL2, ZSWIM4, H3C7, H2AC18, TNIP1, TRAPPC6A, BNIP3, AARS1, ERAP1, ENC1, ARMCX2, H3C13, PLXNA3, RBCK1, GFPT1, FAM13B, WDR45, GAS2L1, CYBRD1, NME1-NME2, PSG4, H1-3, PLTP, SMIM14, NUCB1, H4C3, ZNF581, MXRA8, NFE2L1, CALCOCO1, ODC1, ZSWIM8, H2AC15, GNPTG, SLC1A4, GOLGA8B, ERN1, H2BC9, MMP1, KRCC1, PSG5, EBI3, IFITM1, ZNF76, SPAG4, CDK5RAP3, SLX1B, MAP1LC3B, DYSF, NTN4, PLD3, HLA-E, PTGS2, ORAI3, LTBP3, PSAP, IRAK2, THBS1, MT-ATP8, IGFBP1, H2AC16, MROH1, TCP11L2, MT-ND3, LAMP3, MDK, H2AC4, UCN, HLA-B, BNIP3L, UPK3BL1, H2BC8, EBF4, CTSF, FCGRT, NATD1, H2BC3, APOL6, BORCS7, EDN1, SLC16A13, LETMD1, TPP1, NUPR1, STX16, CTU1, OS9, FAM47E-STBD1, H2AC8, HSP90B1, GAA, CREBRF, METTL27, H1-5, ERO1B, H3C12, MT-CO2, DNAJC3, HSPA6, EDIL3, CLDN1, MT-CO3, CTNS, SLC6A9, C1R, CTSO, PCK2, MEGF6, FTH1, NDRG1, ZHX2, SEZ6L2, GPR108, KYNU, H2BC14, ANG
